Paper: PMC11952753
Gene lists read by software from the paper's tables and supplementary files (Rummagene). Names were converted to human gene symbols, whatever the organism studied; row order is not kept.

Column: elife-100002.nxml-Table_2-Target; elife-100002.nxml-Table_3-Unnamed_0; elife-100002.nxml-Table_4-Unnamed_0
Genes (31): CTLA4, FUT4, NCAM1, CD86, CD163, CD14, CD33, CCR6, KLRC1, TNFRSF18, CD69, CD28, CCR7, ITGAX, CXCR3, FOXP3, ITGAE, CD68, CD19, MRC1, CD4, ICOS, CCR4, CD38, LAMP1, CD8A, CD274, ENTPD1, TIGIT, IL7R, PTPRC
